Paper: PMC10920696
Gene lists read by software from the paper's tables and supplementary files (Rummagene). Names were converted to human gene symbols, whatever the organism studied; row order is not kept.

Column: JEHP-12-436.nxml-Table_3-Row
Genes (5): ACKR2 DIO2 DIO3 MAB21L3 UBA7
